Paper: PMC13577116
Source: Rummagene, which extracts columns of genes from supplementary tables. Genes are given as human symbols even where the study used another organism, and not in the table's order.

Column: v1.xml-Table_3-Name
Genes (7): ATG5 COX4I1 GAPDH MAP1LC3A TOMM20 TUFM VDAC1
